Source: Rummagene, which extracts columns of genes from supplementary tables. Genes are given as human symbols even where the study used another organism, and not in the table's order.

Genes (6): BAX, IDH2, TCEAL1, TGFBR1, TOMM20, USP5
Column: ADVS-9999-e76911-s001.docx-7-Antibody; ADVS-13-e76911-s001.docx-7-Antibody

Genes (13): BAX, CDKN2A, GAPDH, HK2, IDH2, PFKFB3, PKM, SMAD2, SMAD3, TCEAL1, TGFBR1, USP12, USP5
Column: ADVS-9999-e76911-s001.docx-8-Antibody; ADVS-13-e76911-s001.docx-8-Antibody

Genes (5): CDKN2A, GAPDH, IDH2, SMAD3, TCEAL1
Column: ADVS-9999-e76911-s001.docx-34-TGFBR1; ADVS-13-e76911-s001.docx-34-TGFBR1

Paper: PMC13440208
